Paper: PMC3819645
Source: Rummagene, which extracts columns of genes from supplementary tables. Genes are given as human symbols even where the study used another organism, and not in the table's order.

Column: 1756-8935-6-36-S2.xls-Sheet1_2-id
Caption: that were differentially expressed in the young and the old sample, we used DESeq [**2**]  Additional file 2: Table S2List of differentially expressed genes. Differentially expressed genes were identified by DESeq using built-in procedures for library normalization and estimation of variance. baseMean is the average of baseMean (young) and baseMean (old) and indicates the number of fragments per gene after library normalization, P values were subjected to multiple testing correction using built-in functions available in DESeq, leading to adjusted P values (“padj”). Genes with an adjusted P value <0.05 were considered as differentially expressed and are included in this table  Click here for file
Genes (70): HS3ST1, JPH2, NEDD4L, IFI27, ITM2A, YWHAH, OTOP3, SLC20A2, KRT16, CHST2, CNTN1, KRT6A, NOS1, USH1G, C3orf70, PLAU, SPRR1A, CFAP251, ZYX, TRIM2, GUCY2C, CCN2, CNN1, OTOP2, RAB32, ACTN1, FZD10, LIPG, ADAMTS1, PDK4, HK2, DNAJB5, CCL20, ZDHHC2, WDR72, FABP3, TNFRSF12A, CD24, CEACAM5, MAL, KRT75, NPTX1, ACTA2, FBLIM1, EDN2, ADM, CCL22, IGSF10, SPRR1B, GPR50, IVL, CCN1, SPRR2A, SAMD4A, THBS1, SLC6A2, MUC16, GBP1, ANXA3, MYL9, IGF2BP2, MFSD12, MYLK, TAGLN, KRT17, KRT6C, EDN1, DUSP8, HELZ2, CLIC2

Column: 1756-8935-6-36.nxml--Gene
Caption: such as various epidermis keratins and the epidermis structural genes Loricin and Filaggrin (Table **2**)  Expression levels of epidermis genes and DNA methylation factorsKRT1KRT2KRT5KRT10KRT14KRT15LORFLGFLG2VIMDESDNMT1DNMT3ADNMT3BDNMT3LUHRF1TET1TET2TET3
Genes (18): KRT10, KRT2, DES, DNMT3A, FLG, KRT15, DNMT3L, DNMT3B, KRT14, DNMT1, KRT5, TET3, VIM, TET2, TET1, FLG2, KRT1, UHRF1
